Paper: PMC8415283
Gene lists read by software from the paper's tables and supplementary files (Rummagene). Names were converted to human gene symbols, whatever the organism studied; row order is not kept.

Column: peerj-09-12081-s001.xlsx-Table_supp_1-Unnamed_1
Caption: threshold ≥ 2.0. The glycogenes PIGC, PIGN, SMPD3, CHI3L1, HEXB, and ST6GAL1 were upregulated (**Table S1**)  Glycogenes with high expression pattern in cervical cancer  Click here for additional data file
Genes (51): ALG11 ALG12 ALG8 ALG9 AMY1A AMY2A AMY2B ARSD ARSL B3GALT5 B3GAT1 B3GNT3 B3GNT7 CHST4 CHST5 CHST6 CYB5R3 DPAGT1 FUT4 GAL3ST1 GAL3ST2 GALNT12 GALNT4 GALNT6 GALNT9 GALNTL6 GBA3 GCNT2 GCNT3 GFPT1 GLB1L GMDS GNE GYG2 MAN2B2 MANBA MGAT3 NAGA NEU4 PIGG POFUT2 PYGB ST3GAL4 ST6GAL1 ST6GALNAC1 ST6GALNAC4 ST6GALNAC6 STT3A SULT1C2 TREH UGT2B7

Column: peerj-09-12081-s001.xlsx-Table_supp_1-Unnamed_2
Genes (30): ALG3 B3GALT6 B3GAT3 B4GALT2 B4GALT7 DAD1 DPM2 DPM3 EDEM2 GALK1 GNPTG GPAA1 GUSB HEXA HEXD MAN1B1 MANBAL NAGLU NAGPA NT5M OST4 PIGQ PIGU PMM1 POMT1 RFNG RPN1 RPN2 ST3GAL3 SUMF2

Column: peerj-09-12081-s001.xlsx-Table_supp_1-Unnamed_3
Genes (6): CHST2 COLGALT1 DSE EXT1 EXT2 GALNT18

Column: peerj-09-12081-s001.xlsx-Table_supp_1-Unnamed_4
Genes (32): ALG3 ALG5 ALG8 AMDHD2 ARSA B3GALT6 B3GAT3 B4GALT2 B4GALT7 CHPF2 CHST12 DAD1 DPM2 DPM3 GALK1 GFUS GNPTG GPAA1 GUSB HEXA MAN1B1 MOGS NAGLU NAGPA NANS OST4 PIGQ PMM2 POMT1 RFNG RPN1 SUMF2

Column: peerj-09-12081-s001.xlsx-Table_supp_1-Unnamed_5
Genes (9): B4GALT1 C1GALT1 CHST11 CHST15 CSGALNACT1 GALNT2 GFPT2 ST3GAL4 UAP1

Column: peerj-09-12081-s001.xlsx-Table_supp_1-Unnamed_6
Genes (42): ARSB B3GALNT1 B3GNT2 B4GALT6 CHST5 CHSY3 CTBS DPY19L1 DSEL EXTL1 EXTL2 FUT4 GALNT13 GALNT15 GALNT17 GCNT1 GFPT1 GLCE GLT8D2 GNS GXYLT1 GXYLT2 GYG1 HS2ST1 KL LFNG MAN1A1 MAN2B2 MANBA PIGG PIGK POFUT1 ST3GAL2 ST6GAL2 ST6GALNAC3 ST6GALNAC5 ST8SIA2 SULF1 TUSC3 UGGT1 UGGT2 UXS1

Column: peerj-09-12081-s002.xlsx-Table_supp_2-Glycogenes_with_low_expression_pattern_in_cervical_cancer
Caption: A, and GYS1, CHST12, CTBS, HAS3, HPSE, HYAL2, GALNT11, UGT2B4, and UGT2B28 were downregulated (**Table S2**)  Glycogenes with low expression pattern in cervical cancer  Click here for additional data file
Genes (9): CHST12 CTBS GALNT11 GYS1 HAS3 HPSE HYAL2 UGT2B28 UGT2B4

Column: peerj-09-12081-s002.xlsx-Table_supp_2-Unnamed_1
Genes (20): G6PC1 GBA3 LYZL1 LYZL6 NDST4 SPAM1 ST8SIA3 SULT1B1 SULT2A1 UGT1A1 UGT1A10 UGT1A3 UGT1A4 UGT1A5 UGT1A7 UGT2B10 UGT2B11 UGT2B28 UGT2B4 UGT3A1

Column: peerj-09-12081-s002.xlsx-Table_supp_2-Unnamed_2
Genes (23): A4GALT B3GNT9 B4GALNT1 B4GALNT2 CERCAM CHPF CHST11 CHST15 CHST2 CHST3 COLGALT1 EXT2 EXTL3 FKRP GALNS GALNT1 GALNT18 GFPT2 GYS1 HAS1 HAS2 MGAT5B SULF2

Column: peerj-09-12081-s002.xlsx-Table_supp_2-Unnamed_3
Genes (33): ARSF B3GALNT2 B3GNT5 B3GNT8 CHST7 DSE EXT1 FUT1 GAL3ST4 GCNT4 GM2A HAS3 HK1 HPSE HS3ST4 HS3ST6 HS6ST1 IDS LARGE2 NAGK NDST1 PGAP1 PGM2 PIGN PIGX POGLUT1 PRKAB2 PYGL ST6GALNAC2 TPST1 TPST2 UST XXYLT1

Column: peerj-09-12081-s002.xlsx-Table_supp_2-Unnamed_4
Genes (10): B3GALT1 CHIA GALNTL5 GLT6D1 LYZL4 NEU2 SPACA3 UGT2A3 UGT2B15 UGT2B7

Column: peerj-09-12081-s002.xlsx-Table_supp_2-Unnamed_5
Genes (19): ALG10 B3GAT2 CHSY1 CSGALNACT2 EDEM3 FKTN GALNT10 GNPTAB GXYLT1 MAN1A2 MAN2A1 MANEA MGAT5 NEU3 PGM3 POFUT4 POMK STT3B UGCG

Column: peerj-09-12081-s002.xlsx-Table_supp_2-Unnamed_6
Genes (31): AMDHD2 B3GAT1 CHI3L1 CHI3L2 CHIT1 CHST11 CHST13 CHST15 FUCA1 FUT7 GBGT1 GFPT2 GLT1D1 GNS HAS1 HEXB HK3 HS3ST2 LYZ MAN2B1 MFNG MGAM MGAT1 MGAT4A NAGK RENBP ST3GAL5 ST8SIA1 ST8SIA4 SULT1C2 TPST2

Column: peerj-09-12081-s002.xlsx-Table_supp_2-Unnamed_7
Genes (23): ALG10 B3GAT2 B4GALNT3 CHSY1 CSGALNACT2 EDEM3 FKTN GALNT3 GANC GCNT4 GNPTAB IDS LCTL MAN1A2 MAN2A1 MANEA MGAT5 NEU3 PIGN POFUT4 POMK STT3B UGCG

Column: peerj-09-12081-s004.xlsx-Hoja1-OFFICIAL_GENE_SYMBOL
Caption: we showed that AC displays a glycogene signature characterized by 42 glycogenes (Table 5; **Table S3**)  Official gene symbol and its annotation  Click here for additional data file
Genes (149): ALG11 ALG12 ALG3 ALG5 ALG9 AMDHD2 AMY1A AMY2A AMY2B ARSA ARSB ARSD ARSL B3GALNT1 B3GALT5 B3GALT6 B3GAT1 B3GAT3 B3GNT2 B3GNT3 B3GNT7 B4GALT1 B4GALT2 B4GALT6 B4GALT7 C1GALT1 CHI3L1 CHI3L2 CHIT1 CHPF2 CHST11 CHST12 CHST13 CHST15 CHST2 CHST4 CHST6 CHSY3 COLGALT1 CSGALNACT1 CTBS CYB5R3 DAD1 DPAGT1 DPM2 DPM3 DPY19L1 DSE DSEL EDEM2 EXT1 EXT2 EXTL1 EXTL2 FUCA1 FUT7 GAL3ST1 GAL3ST2 GALK1 GALNT12 GALNT13 GALNT15 GALNT17 GALNT18 GALNT2 GALNT4 GALNT6 GALNT9 GALNTL6 GBGT1 GCNT1 GCNT2 GCNT3 GFPT2 GFUS GLB1L GLCE GLT1D1 GLT8D2 GMDS GNE GNPTG GNS GPAA1 GUSB GXYLT1 GXYLT2 GYG1 GYG2 HEXA HEXB HK3 HS2ST1 HS3ST2 KL LFNG LYZ MAN1A1 MAN1B1 MAN2B1 MANBAL MFNG MGAM MGAT1 MGAT3 MGAT4A MOGS NAGA NAGLU NAGPA NANS NEU4 NT5M OST4 PIGK PIGQ PIGU PMM1 POFUT1 POFUT2 POMT1 PYGB RENBP RFNG RPN1 RPN2 ST3GAL2 ST3GAL3 ST3GAL5 ST6GAL2 ST6GALNAC1 ST6GALNAC3 ST6GALNAC4 ST6GALNAC5 ST6GALNAC6 ST8SIA1 ST8SIA2 ST8SIA4 STT3A SULF1 SULT1C2 SUMF2 TREH TUSC3 UAP1 UGGT1 UGGT2 UGT2B7 UXS1
